Paper: PMC13507161
Gene lists read by software from the paper's tables and supplementary files (Rummagene). Names were converted to human gene symbols, whatever the organism studied; row order is not kept.

Column: mmc4.docx-2-Name
Genes (20): RRM2, RBCK1, DHFR, TRIB3, PCDH7, YARS1, VEGFA, GTPBP2, HMGA2, SLC6A6, SLC1A3, UNC5B, WARS1, ANLN, ARHGEF2, CCNG1, PCDH1, LDHA, HBEGF, IFIT3
